Paper: PMC9714780
Source: Rummagene, which extracts columns of genes from supplementary tables. Genes are given as human symbols even where the study used another organism, and not in the table's order.

Column: jciinsight-7-160964-s097.xlsx-C0-Unnamed_0; jciinsight-7-160964-s097.xlsx-C0-gene
Caption: Supplemental table 5
Genes (52): ANXA1, AQP3, ARHGAP15, ARL4A, ATP1B3, CCR7, CDKN1A, CHMP1B, COTL1, CREM, CSRNP1, EMP3, EZR, FLT3LG, FTH1, FXYD5, GLIPR1, GPR183, GSTK1, IL7R, KLF6, LMNA, LTB, MCL1, MT2A, NINJ1, NR3C1, P2RY10, PASK, PHLDA1, PIM3, PLK3, PLP2, PPP1CB, PRDX1, RGCC, RGS1, RHOG, RILPL2, RNASET2, S100A11, S100A4, SAMSN1, SELENOK, SOD2, TAGLN2, TIMP1, TNFAIP3, VIM, YIPF5, ZFP36, ZFP36L2

Column: jciinsight-7-160964-s097.xlsx-C1-Unnamed_0
Caption: Supplemental table 5
Genes (22): ALKBH7, CFAP20, EEF1B2, EEF1G, EIF2S3, FHIT, GIMAP1, GIMAP5, GIMAP7, LDHB, LEF1, MAL, NOSIP, RGS10, RPL22, RPL5, RPS13, RPS5, SELL, ST13, TNFAIP8, UCP2

Column: jciinsight-7-160964-s097.xlsx-C1-gene
Caption: Supplemental table 5
Genes (26): ALKBH7, CCR7, CFAP20, EEF1B2, EEF1G, EIF2S3, FHIT, GIMAP1, GIMAP5, GIMAP7, GPR183, LDHB, LEF1, LTB, MAL, NOSIP, RGS10, RNASET2, RPL22, RPL5, RPS13, RPS5, SELL, ST13, TNFAIP8, UCP2

Column: jciinsight-7-160964-s097.xlsx-C2-Unnamed_0
Caption: Supplemental table 5
Genes (246): ACTB, ADGRE5, ANXA2, APMAP, APOBEC3G, ARF1, ARF4, ARHGAP9, ARHGDIA, ARID4B, ARL6IP1, ARPC2, B2M, BCLAF1, BRD2, BSG, BUB3, BUD31, BZW1, C12orf75, CALM1, CALM2, CALR, CCL5, CCNH, CD164, CD7, CD74, CD83, CD8A, CD8B, CD99, CFL1, CHCHD2, CHD1, CHIC2, CIB1, CLTB, CMC1, CMC2, CRIP1, CST7, CTSW, CXCR3, CXCR4, CYBA, CYCS, CYRIB, DBI, DDX24, DDX3X, DDX6, DNAJB6, DNAJB9, DSTN, DUSP2, EIF1AX, EIF4A1, EIF4A3, EIF5, ELOVL5, EMC7, EMD, FAM177A1, FBXO7, FDX1, FKBP11, FUS, FYN, GABARAPL1, GAPDH, GNG2, GNG5, GNLY, GPR65, GSTP1, GUK1, GYG1, GZMA, GZMK, GZMM, H2AZ2, H3-3B, HCST, HERPUD1, HLA-A, HLA-B, HLA-DPA1, HLA-DPB1, HLA-E, HMGB1, HNRNPUL1, HOPX, HSP90AA1, HSP90AB1, HSPA5, HSPD1, HSPE1, HSPH1, ID2, IDI1, IDS, IFITM2, IFNGR1, IFRD1, IL21R, IL32, IRF1, ISCA1, ISG20, ITGB2, JAK1, JMJD6, JPT1, JUND, KLRB1, KMT2E, LAMTOR5, LCP1, LDHA, LITAF, LSP1, LYAR, MAGOH, MAP1LC3B, MAT2A, MLF2, MOB4, MORF4L1, MRPL10, MT-ATP6, MT-CO1, MT-CO2, MT-CO3, MT-CYB, MT-ND3, MT-ND4, MT-ND4L, MT-ND5, MTFP1, MYADM, MYL12B, MYL6, NAPA, NASP, NDUFA5, NDUFA6, NDUFAB1, NDUFS6, NFE2L2, NKG7, NR4A2, NUCLEOLIN, NXT1, OAT, OAZ1, PAXX, PDCD4, PDE4B, PDIA3, PFN1, PGK1, PIK3R1, POLR2K, POLR2L, POMP, PPIB, PPP2CA, PPP2R5C, PPP4C, PRDX5, PSMA7, PTMA, RAB2A, RAB5IF, RAP1B, RASIP1, RBM8A, RBX1, REEP5, REL, RELB, RHOF, RNF125, S100A10, S1PR4, SAR1A, SCAND1, SEC11C, SEC61B, SEC61G, SELENOT, SELPLG, SEPTIN7, SERINC1, SERTAD1, SFPQ, SH2D1A, SH2D2A, SH3BGRL3, SH3GLB1, SKP1, SLA2, SLC38A1, SNRPG, SPCS2, SPCS3, SPOCK2, SQSTM1, SRGN, SRSF2, SRSF3, SRSF5, SRSF7, SS18L2, STK17A, STRAP, SUB1, SURF4, SYAP1, TAX1BP1, TENT5C, TERF2IP, TGFB1, TMBIM6, TMEM50A, TPI1, TRAM1, TRMT112, TUBA4A, TUBB4B, UAP1, UBB, UBC, UBE2A, VCP, VDAC1, VPS37B, WIPF1, XBP1, YPEL5, YWHAQ, YWHAZ, ZBTB1, ZC3H12A, ZFAND6

Column: jciinsight-7-160964-s097.xlsx-C2-gene
Caption: Supplemental table 5
Genes (257): ACTB, ADGRE5, ANXA2, APMAP, APOBEC3G, ARF1, ARF4, ARHGAP9, ARHGDIA, ARID4B, ARL6IP1, ARPC2, B2M, BCLAF1, BRD2, BSG, BUB3, BUD31, BZW1, C12orf75, CALM1, CALM2, CALR, CCL5, CCNH, CD164, CD7, CD74, CD83, CD8A, CD8B, CD99, CDKN1A, CFL1, CHCHD2, CHD1, CHIC2, CIB1, CLTB, CMC1, CMC2, CREM, CRIP1, CST7, CTSW, CXCR3, CXCR4, CYBA, CYCS, CYRIB, DBI, DDX24, DDX3X, DDX6, DNAJB6, DNAJB9, DSTN, DUSP2, EIF1AX, EIF4A1, EIF4A3, EIF5, ELOVL5, EMC7, EMD, EZR, FAM177A1, FBXO7, FDX1, FKBP11, FUS, FYN, GABARAPL1, GAPDH, GNG2, GNG5, GNLY, GPR65, GSTP1, GUK1, GYG1, GZMA, GZMK, GZMM, H2AZ2, H3-3B, HCST, HERPUD1, HLA-A, HLA-B, HLA-DPA1, HLA-DPB1, HLA-E, HMGB1, HNRNPUL1, HOPX, HSP90AA1, HSP90AB1, HSPA5, HSPD1, HSPE1, HSPH1, ID2, IDI1, IDS, IFITM2, IFNGR1, IFRD1, IL21R, IL32, IRF1, ISCA1, ISG20, ITGB2, JAK1, JMJD6, JPT1, JUND, KLRB1, KMT2E, LAMTOR5, LCP1, LDHA, LITAF, LMNA, LSP1, LYAR, MAGOH, MAP1LC3B, MAT2A, MCL1, MLF2, MOB4, MORF4L1, MRPL10, MT-ATP6, MT-CO1, MT-CO2, MT-CO3, MT-CYB, MT-ND3, MT-ND4, MT-ND4L, MT-ND5, MTFP1, MYADM, MYL12B, MYL6, NAPA, NASP, NDUFA5, NDUFA6, NDUFAB1, NDUFS6, NFE2L2, NINJ1, NKG7, NR4A2, NUCLEOLIN, NXT1, OAT, OAZ1, PAXX, PDCD4, PDE4B, PDIA3, PFN1, PGK1, PIK3R1, POLR2K, POLR2L, POMP, PPIB, PPP2CA, PPP2R5C, PPP4C, PRDX5, PSMA7, PTMA, RAB2A, RAB5IF, RAP1B, RASIP1, RBM8A, RBX1, REEP5, REL, RELB, RGCC, RHOF, RNF125, S100A10, S1PR4, SAR1A, SCAND1, SEC11C, SEC61B, SEC61G, SELENOK, SELENOT, SELPLG, SEPTIN7, SERINC1, SERTAD1, SFPQ, SH2D1A, SH2D2A, SH3BGRL3, SH3GLB1, SKP1, SLA2, SLC38A1, SNRPG, SPCS2, SPCS3, SPOCK2, SQSTM1, SRGN, SRSF2, SRSF3, SRSF5, SRSF7, SS18L2, STK17A, STRAP, SUB1, SURF4, SYAP1, TAGLN2, TAX1BP1, TENT5C, TERF2IP, TGFB1, TMBIM6, TMEM50A, TPI1, TRAM1, TRMT112, TUBA4A, TUBB4B, UAP1, UBB, UBC, UBE2A, VCP, VDAC1, VIM, VPS37B, WIPF1, XBP1, YPEL5, YWHAQ, YWHAZ, ZBTB1, ZC3H12A, ZFAND6, ZFP36

Column: jciinsight-7-160964-s097.xlsx-C3-Unnamed_0
Caption: Supplemental table 5
Genes (18): ABLIM1, ALG13, AREG, ARRDC2, CAMK4, CD55, DDIT4, EIF3E, GYPC, ISG15, JUNB, LYPD3, NDFIP1, SARAF, SC5D, SLC2A3, WDR74, ZNF331

Column: jciinsight-7-160964-s097.xlsx-C3-gene
Caption: Supplemental table 5
Genes (31): ABLIM1, ALG13, AREG, ARRDC2, CAMK4, CCR7, CD55, CHMP1B, DDIT4, EIF3E, FAM177A1, FTH1, GPR183, GYPC, HSPH1, ISG15, JUNB, LDHB, LEF1, LYPD3, MAL, NDFIP1, NOSIP, PASK, RGS10, RNASET2, SARAF, SC5D, SLC2A3, WDR74, ZNF331

Column: jciinsight-7-160964-s097.xlsx-C4-Unnamed_0
Caption: Supplemental table 5
Genes (27): ANAPC16, BIN2, CALM3, CCND3, CD27, DAD1, EVL, FCMR, FOXP1, FYB1, GADD45B, GPSM3, HSPB1, MAL2, MGAT4A, PCBP1, PIK3IP1, PLSCR3, PNISR, PRMT2, RPS26, SMDT1, TBC1D10C, TCF7, TLE5, TRAF3IP3, TXNIP

Column: jciinsight-7-160964-s097.xlsx-C4-gene
Caption: Supplemental table 5
Genes (40): ALKBH7, ANAPC16, BIN2, CALM3, CAMK4, CCND3, CD27, DAD1, EEF1B2, EVL, FCMR, FOXP1, FYB1, GADD45B, GIMAP7, GPSM3, HSPB1, LDHB, LEF1, LTB, MAL, MGAT4A, NOSIP, PCBP1, PIK3IP1, PLSCR3, PNISR, PRMT2, RGS10, RPS13, RPS26, RPS5, SELL, SMDT1, ST13, TBC1D10C, TCF7, TLE5, TRAF3IP3, TXNIP

Column: jciinsight-7-160964-s097.xlsx-C5-gene
Caption: Supplemental table 5
Genes (227): ACTB, ADGRE5, ADRM1, AHNAK, ANXA2, APMAP, APOBEC3G, ARF6, ARHGDIA, ARPC2, ARPC3, ARPC5L, ATP5MF, ATP6V0B, ATP6V0E1, B2M, BHLHE40, BLOC1S1, BSG, BUB3, BUD31, BZW1, C12orf75, CALM1, CALM2, CALR, CCDC12, CCL4, CCL5, CCNH, CD3D, CD3G, CD74, CD8A, CD8B, CD99, CFL1, CHIC2, CIB1, CLEC2B, CLIC1, CLTA, CLTB, CMC1, CMC2, COPE, COX5B, COX6A1, COX6C, CRIP1, CST7, CTSW, CXCR3, CXCR4, CYBA, DBI, DCTN3, DDOST, DNAJB6, DRAP1, DSTN, DUSP2, ELOB, ELOC, EMP3, FBXO7, FDX1, FGFBP2, FKBP11, FLNA, GABARAPL1, GAPDH, GNG2, GNG5, GNLY, GPR65, GSTP1, GUK1, GZMA, GZMB, GZMH, GZMK, GZMM, H2AZ2, HCST, HLA-A, HLA-B, HLA-C, HLA-DPA1, HLA-DPB1, HLA-DRB1, HLA-DRB5, HLA-E, HMGB1, HMGN3, HOPX, HSP90AA1, HSPA5, IDS, IER2, IFITM2, IL2RG, IL32, IRF1, ITGB2, JAK1, JMJD6, KRAS, LAMTOR5, LCP1, LDHA, LGALS1, LITAF, LMNA, LSP1, LYAR, MAGOH, MAP1LC3B, MCL1, MLF2, MRPL10, MT-ATP6, MT-CO1, MT-CO2, MT-CO3, MT-ND5, MT2A, MYADM, MYL12A, MYL12B, MYL6, NAPA, NDUFAB1, NDUFB2, NDUFB7, NDUFC2, NKG7, NXT1, OASL, OAZ1, PAFAH1B1, PAXX, PDIA3, PET100, PFN1, PGK1, PIK3R1, PLAAT4, POLR2L, POMP, PPIB, PPP1CA, PPP4C, PRELID1, PRF1, PSMA7, PSMB6, PSMB8, PSMB9, PSMD8, PSMD9, PTPRC, PTPRE, PUF60, RAB2A, RAB5IF, RABAC1, RALY, RAP1B, RBM8A, REEP5, RHEB, RHOA, RHOF, RNASEK, RNF125, RNF181, S100A10, S100A11, S100A4, S100A6, SAMSN1, SAR1A, SEC61B, SEC61G, SELENOT, SELPLG, SEM1, SEPTIN7, SERF2, SF3B5, SH2D2A, SH3BGRL, SH3BGRL3, SH3GLB1, SLBP, SNRPG, SPCS2, SPSB3, SRP14, SRRM1, SRRT, SRSF2, SRSF7, SUB1, SUMO1, SUMO2, TAGLN2, TAX1BP1, TENT5C, TGFB1, TMED2, TMEM50A, TMEM59, TMSB4X, TOMM5, TRAPPC1, TRMT112, TUBA4A, TXN, UBB, UBE2A, VIM, WDR83OS, XBP1, YWHAQ, YWHAZ

Column: jciinsight-7-160964-s097.xlsx-C6-Unnamed_0
Caption: Supplemental table 5
Genes (26): BTG1, BTG2, CCNL1, CD69, CITED2, DNAJA1, DNAJB1, DUSP1, FOS, FOSB, ICOS, JUN, MARCKSL1, NFKBIA, NFKBIZ, NR4A1, PIM2, PNRC1, PPP1R15A, PTGER4, RBM25, SOCS3, TAGAP, TUBA1A, TUBA1B, ZFP36L1

Column: jciinsight-7-160964-s097.xlsx-C6-gene
Caption: Supplemental table 5
Genes (43): AREG, BTG1, BTG2, CCNL1, CD69, CITED2, CSRNP1, DNAJA1, DNAJB1, DUSP1, FOS, FOSB, FOXP1, GPR183, ICOS, JUN, JUNB, KLF6, MAL, MARCKSL1, NDFIP1, NFKBIA, NFKBIZ, NOSIP, NR4A1, NR4A2, PIM2, PLK3, PNRC1, PPP1R15A, PTGER4, RBM25, RPS26, SERTAD1, SLC2A3, SOCS3, SOD2, TAGAP, TCF7, TNFAIP3, TUBA1A, TUBA1B, ZFP36L1

Column: jciinsight-7-160964-s097.xlsx-C7-gene
Caption: Supplemental table 5
Genes (175): ACTB, ACTG1, ADGRE5, AMD1, ARF4, ARPC5L, B2M, BRD2, BTG2, BZW1, C12orf75, CALM1, CCL4, CCL4L2, CCL5, CCNH, CCNL1, CD69, CD74, CD83, CD8A, CD8B, CD99, CDC42SE2, CDKN1A, CFL1, CHMP1B, CITED2, CKS2, CLIC1, CMC1, CMC2, CSRNP1, CST7, CTSW, CXCR4, CYBA, DBI, DDIT3, DDX3X, DNAJA1, DNAJB6, DRAP1, DUSP1, DUSP2, DYNLL1, EIF1, EIF4A1, EIF4A2, EIF4A3, FOS, FOSB, FYN, GABARAPL1, GADD45B, GAPDH, GNG2, GNLY, GSTP1, GTF2B, GUK1, GZMA, GZMB, GZMH, GZMK, GZMM, H2AX, H2AZ1, H2AZ2, H3-3B, HBP1, HCST, HERPUD1, HERPUD2, HLA-A, HLA-B, HLA-DPA1, HLA-DPB1, HLA-DRB1, HLA-DRB5, HOPX, HSP90AA1, HSP90AB1, HSPA5, HSPA8, ID2, IDS, IER2, IFITM2, IFNG, IFRD1, ITGB2, JMJD6, JUN, JUNB, JUND, KLF2, KLF6, KLRB1, LCP1, LDHA, LGALS1, LYAR, MAP1LC3B, MARCKSL1, MT-ATP6, MT-CO1, MT-CO2, MT-CO3, MT-ND1, MT-ND4, MT-ND5, MYADM, MYL6, NEU1, NFKBIA, NKG7, NR4A1, NR4A2, OAT, PAFAH1B1, PAXX, PDIA3, PFN1, PIK3R1, PMAIP1, PPP1R15A, PPP2R5C, PTMA, PTPRC, RAB5IF, RBM8A, REEP5, REL, RHOB, RHOC, RSRP1, S100A10, S100A4, S100A6, SAP18, SAR1A, SAT1, SEC61B, SEPTIN7, SERTAD1, SFPQ, SH2D1A, SH3BGRL3, SPCS3, SQSTM1, SRGN, SRSF2, SRSF3, SRSF7, STK17B, TAGAP, TENT5C, TGFB1, TNF, TNFAIP3, TPI1, TUBA1A, TUBA1B, TUBA4A, TUBB4B, UBB, UBC, UBE2A, YWHAQ, YWHAZ, ZC3H12A, ZFAND5, ZFP36, ZFP36L1

Column: jciinsight-7-160964-s097.xlsx-C8-gene
Caption: Supplemental table 5
Genes (36): ABLIM1, AIF1, ALKBH7, ANAPC16, CCND3, CCR7, CD27, CD55, CD8B, EEF1B2, EVL, GYPC, LDHB, LEF1, MGAT4A, NDFIP1, NELL2, NOSIP, NSA2, NUCB2, OXNAD1, PASK, PCBP1, PRMT2, PTPRCAP, RACK1, RGS10, RHOH, RPL4, RPS26, RPS5, RSL1D1, S100B, TRAF3IP3, TXNIP, UCP2

Column: jciinsight-7-160964-s097.xlsx-C9-gene
Caption: Supplemental table 5
Genes (16): AREG, C1QBP, CAMK4, FHIT, GIMAP7, LDHB, LTB, MAL, RGS10, RPL11, RPL22, RPL5, RPS13, RPS26, SELL, TCF7

Column: jciinsight-7-160964-s097.xlsx-C10-gene
Caption: Supplemental table 5
Genes (280): ABT1, ACP1, ACTB, ADGRE5, ADRM1, AKIRIN2, ANXA2, APH1A, APMAP, APOBEC3G, ARF1, ARF5, ARHGAP9, ARLN, ARPC2, ARPC5L, ATP5F1B, ATP5ME, ATP5MF, ATP5MJ, ATP6V0B, AURKAIP1, B2M, BAX, BLOC1S1, BNIP2, BNIP3L, BRK1, BUB3, BZW1, C12orf75, C1D, CALM1, CALR, CCDC12, CCL5, CD164, CD247, CD47, CD53, CD7, CD74, CD8A, CD8B, CD99, CDC42, CFL1, CHIC2, CIAO2B, CIB1, CIRSR, CKLF, CLEC2B, CMC1, CMC2, COG3, COPE, COPS9, COX5B, COX6A1, COX7B, CRIP1, CST7, CTSC, CTSW, CXCR4, CYBA, CYRIB, DBI, DCTN3, DDOST, DDX5, DDX6, DERL1, DNAJB6, DSTN, DUSP2, ELOB, EMC6, EMC7, EMD, FCGR3A, FKBP11, FLNA, GABARAPL1, GAPDH, GHITM, GNG2, GNG5, GNLY, GPR65, GSTP1, GUK1, GZMA, GZMB, GZMH, GZMK, GZMM, H2AZ2, H3-3A, HCST, HLA-A, HLA-B, HLA-C, HLA-DPA1, HLA-DPB1, HLA-DRB1, HLA-DRB5, HLA-E, HMGB1, HMGN3, HOPX, HSP90AA1, HSP90B1, IDI1, IDS, IFITM2, IFNGR1, IL2RG, IL32, IRF1, ISCA1, ITGB2, JMJD6, JTB, KIR2DL3, KLRB1, KLRC2, KLRD1, KLRG1, KRAS, KRT10, LAMTOR1, LCP1, LDHA, LITAF, LMAN2, LSM1, LSM6, LSP1, LYAR, MAF1, MAGOH, MAP1LC3B, MDH2, MIEN1, MRPL10, MRPL20, MRPL22, MRPL41, MRPL54, MT-ATP6, MT-CO1, MT-CO2, MT-CO3, MT-CYB, MT-ND2, MT-ND4L, MT-ND5, MTFP1, MYDGF, MYL12A, MYL12B, MYL6, NCR3, NDUFA1, NDUFA13, NDUFAB1, NDUFB10, NDUFB2, NDUFB7, NDUFS3, NDUFS6, NKG7, OAZ1, P4HB, PAPOLA, PAXX, PDCD4, PDIA3, PFDN2, PFN1, PIK3R1, PLAAT4, POLR2C, POLR2K, POMP, PPDPF, PPIB, PPP1CA, PPP2R5C, PPP4C, PRELID1, PRF1, PRR13, PSMA7, PSMB1, PSMB6, PSMB8, PSMB9, PSMD6, PSMD8, PTPRC, RAB2A, RAB5C, RAB5IF, RABAC1, RAP1B, RASIP1, RBM8A, RBX1, REEP5, REL, RHOA, RHOF, RNASEK, RNF125, RNF166, RNF7, RPS27L, S100A10, S100A6, S1PR4, SAR1A, SEC11C, SEC61B, SEC61G, SELENOF, SELENOT, SELPLG, SEM1, SEPTIN7, SERF2, SERPINB1, SF3B2, SF3B6, SH2D1A, SH2D2A, SH3BGRL3, SLA2, SLC38A1, SPCS1, SPCS3, SRP14, SRP9, SRSF5, SS18L2, SUMO1, TAGLN2, TAX1BP1, TBPL1, TGFB1, TMED10, TMED2, TMEM50A, TMEM59, TMEM9B, TMSB4X, TPM3, TRAPPC1, TRMT112, TUBA4A, TYROBP, U2SURP, UBE2I, UQCR10, UQCR11, UQCRFS1, UQCRQ, USP16, VAMP8, VCP, WDR83OS, WIPF1, WTAP, YWHAZ, ZAP70, ZBTB1, ZC3H15, ZFAND6

Column: jciinsight-7-160964-s097.xlsx-C11-gene
Caption: Supplemental table 5
Genes (182): ACTB, ADGRE5, ANXA1, ANXA2, APOBEC3G, ARL6IP5, ARPC2, ARPC3, ARPC5L, ARRB2, ATP5PB, AURKAIP1, B2M, BACC1, BHLHE40, BLOC1S1, BNIP3L, BRK1, C12orf75, CALR, CAMTA1, CAST, CCL4, CCL5, CD48, CD52, CD99, CDC42, CFL1, CIB1, CLEC2B, CLIC1, CLTB, CMC2, COPE, COPS9, COX6C, CRIP1, CST7, CTSC, CTSW, CXCR3, CYBA, DBI, DDOST, DNAJB6, DSTN, ELOB, EMP3, FDX1, FGFBP2, FKBP11, FLNA, GAPDH, GNG2, GNG5, GNLY, GPR65, GSTP1, GZMA, GZMB, GZMH, GZMM, H2AZ2, HCST, HLA-A, HLA-B, HLA-DPA1, HLA-DPB1, HLA-DRB1, HLA-DRB5, HMGB1, HOPX, IFITM2, IL2RG, IL32, ITGB1, ITGB2, JMJD6, JPT1, KLRB1, KMT2E, KRTCAP2, LCP1, LDHA, LGALS1, LMNA, LRRFIP1, LSP1, LYAR, MAT2B, MIEN1, MLF2, MRPL10, MRPL41, MSN, MT-ATP6, MT-CO1, MT-CO2, MT-CO3, MT-CYB, MT-ND4, MYL12A, MYL12B, MYL6, NAPA, NDUFA12, NDUFAB1, NDUFB7, NDUFS6, NEDD8, NKG7, NXT1, OASL, PAXX, PDIA3, PFN1, PIM1, PLAAT4, PLP2, POMP, PPIA, PPIB, PPP1CA, PPP2R5C, PPP4C, PPP6C, PRF1, PSMA2, PSMA7, PSMB3, PSME1, PTPRC, RAB2A, RAB5IF, RABAC1, RALY, RAP1B, REEP5, RGCC, RHOA, RHOF, RNASEK, RORA, RWDD1, S100A10, S100A11, S100A4, S100A6, S1PR1, SAMSN1, SELPLG, SEPTIN7, SERF2, SH3BGRL3, SH3GLB1, SPSB3, SSR4, SUB1, SUMO2, SUPT4H1, SYNE2, SYTL3, TAGLN2, TAX1BP1, TENT5C, TGFB1, TMBIM6, TMEM50A, TMEM59, TMSB4X, TOMM5, TPI1, TPM3, TXN, VAMP8, VDAC1, VIM, XBP1, YWHAQ, ZC3H12A, ZFAND6

Column: jciinsight-7-160964-s097.xlsx-C12-Unnamed_0
Caption: Supplemental table 5
Genes (88): AHNAK, ALOX5AP, ANXA5, ARHGDIB, ARID5B, ARPC1B, ATP5IF1, BATF, BIRC3, BTLA, CAPZA2, CAPZB, CARD16, CCNI, CD2, CD28, CD37, CD5, CDC123, CLDND1, CNIH1, CORO1A, CORO1B, COX16, COX5A, COX6B1, CSTB, CUTA, CYTIP, DAZAP2, DUSP4, DYNLT1, EID1, EIF3A, ELF1, EML4, ERC2, ERGIC3, EVI2B, FIS1, GABARAP, GMFG, HLA-DQB1, HLA-DRA, HLA-F, HMGB2, HNRNPC, ICAM3, IRF9, ITM2A, LAPTM4A, LAT, LCK, LEPROTL1, LGALS13, LIMD2, LIME1, MAX, MZT2A, NCOR2, NDUFB8, NDUFB9, NSD3, OPTN, OSER1, PAK2, PBXIP1, PSMG2, RAC2, RAP1A, RGS11, RHBDD2, SEPTIN9, SMCHD1, TBCC, TMBIM4, TMSB10, TNFRSF14, TRAPPC12, TSPO, TTC39C, TXN2, UBE2B, UBE2D2, USP15, VAPA, YWHAB, YWHAE

Column: jciinsight-7-160964-s097.xlsx-C12-gene
Caption: Supplemental table 5
Genes (170): ACTB, ACTG1, AHNAK, ALOX5AP, ANXA2, ANXA5, ARHGDIB, ARID4B, ARID5B, ARPC1B, ARPC3, ATP5IF1, B2M, BATF, BIRC3, BLOC1S1, BRK1, CAPZA2, CAPZB, CARD16, CAST, CCNI, CD2, CD247, CD27, CD28, CD37, CD3D, CD5, CD52, CD53, CD74, CD99, CDC123, CFAP20, CLDND1, CLIC1, CLTA, CNIH1, COPE, CORO1A, CORO1B, COX16, COX5A, COX6B1, CREM, CSTB, CUTA, CYTIP, DAZAP2, DBI, DUSP4, DYNLT1, EID1, EIF3A, ELF1, ELOVL5, EML4, EMP3, ERGIC3, EVI2B, EZR, FCMR, FIS1, FXYD5, GABARAP, GAPDH, GMFG, GSTK1, H3-3A, HLA-A, HLA-DPA1, HLA-DPB1, HLA-DQB1, HLA-DRA, HLA-DRB1, HLA-DRB5, HLA-F, HMGB2, HNRNPC, ICAM3, ICOS, IL2RG, IL32, IRF9, ISG20, ITGB1, ITM2A, KLF2, LAPTM4A, LAT, LCK, LCP1, LEPROTL1, LGALS1, LIMD2, LIME1, LMNA, LSP1, LTB, MAP1LC3B, MAX, MIEN1, MT2A, MYL12B, MYL6, MZT2A, NCOR2, NDUFA13, NDUFA6, NDUFB8, NDUFB9, NR3C1, NSD3, OAZ1, OPTN, OSER1, PAK2, PBXIP1, PET100, PFN1, PPP1CA, PRDX1, PSMB3, PSMB8, PSMG2, RAC2, RAP1A, RGS1, RHBDD2, RHOG, RILPL2, RNASET2, RPS27L, S100A10, S100A4, S100A6, SAMSN1, SAT1, SELL, SEPTIN9, SH3BGRL, SH3BGRL3, SMCHD1, SPCS1, SPOCK2, SUMO1, SUMO2, SYAP1, TBCC, TENT5C, TLE5, TMBIM4, TMEM50A, TMEM59, TMSB10, TMSB4X, TNFRSF14, TRAPPC1, TSPO, TTC39C, TXN, UBC, UBE2B, UBE2D2, UCP2, USP15, VAPA, YWHAB, YWHAE

Column: jciinsight-7-160964-s097.xlsx-C13-gene
Caption: Supplemental table 5
Genes (156): ABI3, ACTB, ADGRE5, AKIRIN2, ALOX5AP, ANXA5, AP3S1, APMAP, APOBEC3G, ARF4, ARF6, ARID5A, B2M, BCLAF1, BLOC1S1, BUB3, BZW1, C12orf75, CALM2, CALR, CCDC12, CCL5, CD164, CD3D, CD7, CD74, CD8A, CD8B, CD99, CDS2, CIB1, CLEC2B, CMC1, CMC2, COPE, CREM, CRIP1, CST7, CTSC, CTSW, CXCR3, CXCR4, CYBA, DBI, DERL1, DHX36, DNAJB6, DOK2, DUSP2, EIF4A1, EIF6, EMP3, ENY2, EZR, FTL, FYN, GABARAPL1, GAPDH, GNLY, GPR65, GSTP1, GUK1, GYG1, GZMA, GZMB, GZMH, GZMK, GZMM, H2AZ1, HCST, HLA-A, HLA-B, HLA-DPA1, HLA-DPB1, HLA-DRA, HLA-DRB1, HLA-DRB5, HNRNPUL1, HOPX, HSP90AA1, HSPA5, HSPD1, IDS, IFI27L2, IFITM2, IL21R, IL32, JMJD6, JPT1, KRAS, LDHA, LGALS1, LMNA, LSM14A, LYAR, MAP1LC3B, MATK, MED31, MRPL47, MRPS15, MYL12A, MYL12B, MYL6, NKG7, OASL, OAZ1, PDE4D, PDIA3, PFN1, PRDX5, PRF1, PSMA4, PSMA7, PSMD12, PTPRE, RAB2A, RAP1B, RBBP7, RBM8A, REEP5, RHOC, RHOF, RNF125, RNF166, ROMO1, S100A10, S100A4, SELENOS, SELPLG, SEPTIN7, SERF2, SH2D1A, SH2D2A, SH3BGRL3, SLBP, SLC38A1, SPCS3, SRGN, SRSF2, SRSF7, SSR3, STAU1, SUB1, TCF25, TGFB1, TPM4, TRAM1, TUBA4A, UAP1, UBE2A, UQCR11, VIM, WIPF1, YBX1, YWHAZ, ZFAND6

Column: jciinsight-7-160964-s094.pdf-2-Marker
Caption: Supplemental data
Genes (9): CD14, CD19, CD24, CD27, CD38, CD8A, IL3RA, NCAM1, THBD
